Paper: PMC11385924
Source: Rummagene, which extracts columns of genes from supplementary tables. Genes are given as human symbols even where the study used another organism, and not in the table's order.

Column: 41421_2024_728_MOESM1_ESM.pdf-1-Unnamed_0
Genes (12): RPS13, RPS15, RPS16, RPS17, RPS18, RPS19, RPS20, RPS21, RPS23, RPS24, RPS25, RPS26
